Paper: PMC4849793
Gene lists read by software from the paper's tables and supplementary files (Rummagene). Names were converted to human gene symbols, whatever the organism studied; row order is not kept.

Column: pone.0153757.s004.docx-0-Gene
Caption: by single-strand conformation polymorphism (SSCP), denaturing high performance liquid chromatography (DHPLC) and direct sequencing (**S2 Table**)  Primer sequences and PCR conditions used for amplification and sequencing of the PAX6, FOXC1, PITX2, PHF21A and ARHGAP6(DOCX)  Click here for additional data file
Genes (5): PHF21A, ARHGAP6, PITX2, PAX6, FOXC1
